Paper: PMC13510771
Source: Rummagene, which extracts columns of genes from supplementary tables. Genes are given as human symbols even where the study used another organism, and not in the table's order.

Column: v1.xml-Table_1-Encoded_by
Genes (11): MT-ATP8, ATP5PD, ATP5MC2, ATP5MK, ATP5MG, ATP5MC3, ATP5PF, ATP5PB, ATP5MF, ATP5F1B, ATP5F1E
